Gene lists read by software from the paper's tables and supplementary files (Rummagene). Names were converted to human gene symbols, whatever the organism studied; row order is not kept.

Genes (63): ABI1, ACTN1, ADD3, ANK2, APBB2, APP, ATG16L1, ATP5F1C, CA12, CACNA1A, CADPS, CLSTN1, CNNM2, CSNK1G3, CTTN, DEPDC1, DIAPH1, DOCK7, EPB41, EPB41L1, EPB41L2, FAT1, FLNA, FMNL3, FN1, GOLGA2, GOLIM4, HYCC1, IQSEC1, LRRFIP2, LSM14B, MAP2, MARK3, MPRIP, MTSS2, MYL6, MYO18A, NF2, NFASC, NFYA, NUMA1, OSBPL3, PBRM1, PICALM, PLEKHM2, PLOD2, PPIP5K2, PPP3CB, PPP3CC, PRDM5, RAB11FIP3, RAPGEF6, RPS24, SEC31A, SMARCC2, SPAG9, ST7, SVIL, SYNE2, SYTL2, THOC5, UGGT1, UTRN
Column: 41467_2019_9523_MOESM9_ESM.xlsx-RBFOXi_rMATS-geneSymbol
Caption: target genes was affected by introduction of RBFOXi to U87MG cells (Fig. 1e) and MDA-MB-4**3**  Supplementary Data 3

Genes (45): ABI1, ACTN1, ADD3, ANK2, APBB2, APP, ATP5F1C, CLSTN1, CNNM2, CSNK1G3, CTTN, DOCK7, EPB41, EPB41L1, EPB41L2, FAT1, FN1, GOLGA2, GOLIM4, HYCC1, LRRFIP2, LSM14B, MARK3, MPRIP, MYL6, MYO18A, NF2, NFYA, NUMA1, PBRM1, PICALM, PLEKHM2, PLOD2, PPIP5K2, PPP3CB, PPP3CC, RAB11FIP3, RAPGEF6, RPS24, SMARCC2, SPAG9, ST7, SYNE2, THOC5, UTRN
Column: 41467_2019_9523_MOESM9_ESM.xlsx-RBFOXi_decoy_oligo_Vs_Damianov-geneSymbol
Caption: target genes was affected by introduction of RBFOXi to U87MG cells (Fig. 1e) and MDA-MB-4**3**  Supplementary Data 3

Paper: PMC6453957
